Source: Rummagene, which extracts columns of genes from supplementary tables. Genes are given as human symbols even where the study used another organism, and not in the table's order.

Genes (921): A1CF AARS1 ABCB9 ABCG4 ABHD14A ABI3BP ACACB ACAD11 ACER3 ACSL1 ACTRT3 ACVR1 ACYP2 ADAM32 ADAMTS3 ADAMTSL1 ADAMTSL4 ADCY7 ADGRE3 ADGRG1 ADPGK ADRA2A ADTRP AGPAT3 AGRN AHSP AJAP1 AKAP10 ALDH3B2 ALDOC ALG12 ALMS1 ALPK3 AMDHD1 AMFR AMIGO2 ANKHD1 ANKRD11 ANKS1B ANO2 ANP32E ANXA2 ANXA6 AP3B1 APBA3 APEH APOC4 APTX AQP4 ARAP1 ARHGEF7 ARID1B ARL10 ARL14EP ARMC8 ARPC1B ARRB2 AS3MT ATM ATP1A1 ATP5F1A ATP6V1A ATP6V1C2 ATP8B1 ATXN2 ATXN7 ATXN7L3 AUTS2 AXDND1 BACH1 BAG6 BANF1 BAZ2B BBS2 BCL11A BDKRB2 BEST3 BFAR BHLHE22 BIRC2 BMP10 BMPR1A BNC2 BRD2 BRSK1 BRSK2 BTG3 BTNL8 BTNL9 C12orf57 C1QTNF1 C1orf146 C6 C6orf89 C8orf34 CACYBP CADPS CALD1 CALHM2 CALN1 CAMK2A CAMK2D CAMKK1 CANX CAPN12 CAPN7 CARMIL2 CASP4 CAST CBFA2T2 CCDC112 CCDC14 CCDC80 CCDC83 CCDC92 CCN6 CCNB2 CCNY CCR4 CD27 CDC42BPB CDH20 CDH5 CDIPT CDON CDS1 CENPE CEP112 CEP41 CEP57 CEP68 CERS4 CETN3 CFAP20DC CFAP69 CFL1 CHD1 CHMP2A CHPF CHRM2 CHRNA3 CHRNB3 CHRNB4 CHST11 CHST4 CHST5 CHSY3 CIB2 CIBAR1 CIMAP1D CIMIP6 CITED2 CKAP2 CLDN23 CLDN4 CLEC3B CLIP3 CLN3 CLRN2 CMIP CNOT4 CNR1 CNTN2 COA1 COBL COL10A1 COL12A1 COL13A1 COP1 COPZ1 CORO1A CPSF6 CREBRF CRHR2 CRISPLD2 CRYM CRYZ CRYZL1 CSDE1 CSNK1G2 CTNNA2 CTSB CTSF CUL3 CUL4A CXCR5 CXCR6 CXXC5 CYFIP2 CYP26A1 CYP26B1 CYTH1 CYYR1 DAXX DBP DCAKD DCLK2 DCLRE1C DDB1 DDB2 DDR1 DDX19B DECR1 DHX37 DHX58 DIAPH1 DLG2 DMRTA2 DMTF1 DNAAF5 DNAH14 DNAH9 DNAJB5 DNAJB6 DNAJB8 DNAJC28 DNAJC7 DNASE1 DOK4 DRC12 DSC2 DTNA DYNC1LI2 DYNC2H1 EBF2 ECHDC3 ECSIT ECT2 EDNRB EEA1 EEF2 EFHC1 EFHD2 EFNB2 EGFL7 EIF4A2 EIF4A3 EIF4G3 EIF5 ELAVL1 ELFN2 ELOA ELOVL6 EML1 ENDOV ENSA EOGT EPAS1 EPB41L2 EPHX2 EPOP ERCC1 ERI3 ERMP1 ERO1A ERVFRD-1 ESCO1 ESRRA ETV3 EVL EXTL2 FAM107A FAM3C FAM90A1 FASTKD5 FBN3 FBRS FBXL19 FBXO42 FBXO46 FBXO9 FCER2 FEM1B FEV FGF19 FGFR2 FGGY FIZ1 FLAD1 FUBP3 FZR1 G3BP2 GAB1 GABRA1 GABRA5 GABRB3 GATA6 GCH1 GCNT3 GET3 GFI1B GHRHR GHRL GJC1 GLB1L3 GLIS2 GLRB GLRX2 GM2A GMEB2 GNA13 GNG7 GPAT4 GPBP1 GPC1 GPR63 GPX3 GRIK4 GRINA GRWD1 GSDMD GSE1 GSTM4 GTF2A2 GTF2E1 GTF2F1 GULP1 HACD3 HADH HAPSTR1 HDAC11 HDAC4 HDAC9 HDGFL2 HECTD2 HGD HHAT HINFP HIVEP1 HOMER3 HOXB4 HOXC11 HPR HPS4 HRCT1 HRH2 HS3ST5 HSD17B13 HSD17B2 HSP90B1 HSPA5 HSPA8 HSPB8 HSPBP1 HTR4 HYAL2 ICA1L IFI27 IFI35 IGF1R IK IL12RB1 IL15 IL2RA IL33R IL7R IMPDH2 INIP INPP5E INTS11 IRF2BPL IRF6 IRX3 ISL1 ISLR2 ITGA5 ITGAL ITGB1 ITGB8 ITSN2 JPH4 KAT6A KCNAB2 KCNJ12 KCNJ15 KCNJ16 KCNN2 KDM5B KIAA0319L KIF6 KIRREL3 KITLG KLF13 KLF3 KLHL2 KLHL21 KLHL26 KLHL8 KLK10 KLRD1 KMT2E KNTC1 KPNA2 KPNA3 KRAS KRT8 KRTAP5-1 LAG3 LCP1 LEF1 LEKR1 LENG8 LEUTX LGALS3BP LGALS8 LHX3 LINGO1 LIPA LNX1 LNX2 LONP1 LONRF1 LPIN1 LRFN2 LRFN5 LRMDA LRRC2 LRRC38 LRRC4C LRRC8D LRRC8E LRRTM4 LRTOMT LSM6 LSM8 LSP1 LTB4R LTBP1 LTBP2 LZTFL1 LZTS2 MAD1L1 MAL2 MAN1A2 MAP1LC3B MAP2 MAP2K5 MAP3K11 MATK MATR3 MAZ MB MCCC1 MCM4 MCM9 MDGA1 MED7 MEF2C MEPCE MFAP5 MFSD6 MIB2 MIS18BP1 MKNK2 MKRN1 MLIP MLPH MLXIP MMP25 MNS1 MOB3C MOCS2 MPDZ MPP7 MRFAP1 MRM1 MRPL18 MRPL34 MRPL48 MRPS9 MSH2 MSH6 MTA3 MTCL1 MTFR1L MTRES1 MUC7 MYADM MYBPC1 MYG1 MYO3A MYO5C MYO9B MYOCOS MYZAP N4BP1 N4BP3 NAA40 NAALAD2 NADSYN1 NAP1L4 NAPEPLD NAPRT NAT1 NAV1 NBR1 NCAPD2 NDUFA7 NDUFA9 NECAP1 NEIL2 NFATC4 NFIB NFKB1 NFKBID NFS1 NIN NINJ2 NKD1 NOL4 NOS1 NPC1 NPM2 NPY1R NR2E3 NR4A2 NR5A2 NRBP1 NRG1 NRXN1 NRXN3 NSD2 NTN5 NUDT4 NUFIP1 NUP43 NUP93 NWD1 OOSP2 OR10H1 OR1L8 OR2B11 OR4D10 OR52A1 OR7C1 OSBPL5 OTULIN OXSR1 P2RY12 P2RY2 PALS1 PAXBP1 PBRM1 PCCA PCDH10 PCK1 PDE3B PDE4B PDE7A PDZRN3 PEX5L PHAX PHF5A PHLDA1 PIAS2 PIK3AP1 PJVK PLAGL1 PLCL2 PLEKHA3 PLEKHB2 PLEKHF2 PLEKHG3 PLEKHO1 PLK5 PLSCR3 PLXNA4 POC1B POGK POGLUT3 POLD3 POLE2 POLE4 POLI POLR3C POU2AF2 PPDPFL PPFIA4 PPM1D PPP1CB PPP1CC PPP1R12A PPP1R12B PPP1R15B PPP1R3D PPP1R9B PPP2R2B PRDM6 PRKAR2A PRKCD PRKCG PRLHR PRMT2 PRPF18 PRR11 PRR13 PRR33 PRR5 PSEN2 PSG11 PSMD2 PSME3IP1 PSMG4 PTPN3 PTPRE PTPRJ PTPRM PTTG1IP PYHIN1 QRICH1 RAB2A RAB30 RAB40C RAB5A RAB6B RAD21 RAI1 RANBP3L RAP2B RAPGEF2 RAPGEF5 RARA RASEF RASGEF1A RBBP8 RBFOX1 RBM17 RBM38 RBM47 RBMXL2 RCHY1 RDH10 RDH13 RDX RETREG2 RGS5 RHOA RHOB RIGI RIMKLB RIPOR3 RMDN2 RNASET2 RNF19A RNF34 RNF43 RNF6 RNPC3 ROBO3 RPL17 RPL18A RPL27A RPL37A RPN1 RPP14 RPS6 RPS6KA1 RPS6KA5 RPSA RSBN1L RSPH3 RSPO1 RUFY4 S1PR2 SAMD4B SAR1B SASH1 SATB1 SAXO1 SBNO2 SCAF11 SCAND1 SCAPER SCGB2B2 SCNN1A SCOC SCYL1 SDHAF3 SEC11A SEC24D SEMA4D SEPHS2 SERPINE2 SETD2 SGK1 SH3BP4 SIDT2 SIMC1 SIPA1L1 SIRT1 SLC10A2 SLC14A1 SLC16A14 SLC16A7 SLC19A2 SLC22A7 SLC25A17 SLC25A19 SLC25A29 SLC26A2 SLC26A7 SLC27A6 SLC29A2 SLC2A14 SLC31A2 SLC35A4 SLC35H1 SLC38A10 SLC38A2 SLC38A4 SLC39A12 SLC3A2 SLC41A3 SLC4A3 SLC6A1 SLC6A4 SLC8A1 SLC8B1 SLCO1A2 SLFN12L SLFN5 SLFNL1 SLITRK3 SMARCA4 SMC5 SMIM32 SMIM5 SNAP23 SNRNP40 SNRPN SNX33 SNX5 SOBP SOCS2 SOHLH2 SOWAHB SOX4 SP1 SPAAR SPATS2L SPECC1L SPMAP2 SPON2 SPRED1 SPRED2 SRA1 SRM SRP54 SRRM2 ST8SIA2 STATH STK11 STK25 STK36 STOML3 STRA6 STX4 STXBP6 SYMPK SYNE1 SYNPO SYT16 SYT5 SYTL2 TAF10 TAF1B TAF4B TAFA2 TAOK2 TAOK3 TAPBPL TAS2R8 TBC1D5 TBC1D7 TBCEL TCF20 TCF21 TCF4 TCFL5 TCN2 TENT4A TEX9 TFEB TFG TGIF1 TGIF2 THSD7B THYN1 TIGD2 TIPE3 TIRAP TJAP1 TLCD3A TLX1 TMED3 TMEM106B TMEM123 TMEM128 TMEM132D TMEM14C TMEM165 TMEM183A TMEM200C TMEM205 TMEM235 TMEM243 TMEM250 TMEM63C TMEM64 TMOD3 TMPO TOLLIP TOP1 TPD52L3 TPM4 TPP1 TRAP1 TRIM2 TRIM3 TRIM5 TRIM56 TRMO TRMT10B TRMU TRNT1 TRPS1 TRPV3 TSC22D2 TSPAN4 TSTD2 TUBA1B TXNDC16 TXNL1 TXNRD2 TYR UBE2C UBE2D2 UBE2I UBE2K UBE2L5 UBE2M UBE2Q2 UBE2S UBTF UGDH UNC79 USH2A USP2 USP25 USP36 USP48 UTP18 UTS2B VAMP1 VANGL1 VCPKMT VDAC2 VEZF1 VGLL4 VIPR2 VPS36 VSX2 VTN VWC2 VWCE WDR1 WDR20 WDR45B WDR46 WDR55 WDR59 WDR74 WIPI2 WRAP53 XKR7 YPEL4 ZBED4 ZBTB20 ZBTB4 ZBTB7C ZDHHC21 ZFAND4 ZFP36 ZFP36L1 ZFPM2 ZFYVE9 ZMYND11 ZMYND8 ZNF146 ZNF177 ZNF200 ZNF248 ZNF26 ZNF267 ZNF311 ZNF32 ZNF366 ZNF432 ZNF433 ZNF438 ZNF503 ZNF514 ZNF529 ZNF559 ZNF570 ZNF571 ZNF585A ZNF644 ZNF672 ZNF677 ZNF687 ZNF706 ZNF724 ZNF747 ZNF800 ZNF821 ZNF841 ZP2 ZRANB3 ZSCAN23 ZSCAN30
Column: media-1.xlsx-S1_2_MPRA_Library_Variants-SYMBOL; media-6.xlsx-S2_1_Total_RNA-DNA_Enrichment-SYMBOL; media-6.xlsx-S2_2_80S-40S_Enrichment-SYMBOL; media-6.xlsx-S2_3_80S-Polysome_Enrichment-SYMBOL; media-6.xlsx-S2_4_Polysome-Total_RNA_Enrichm-SYMBOL; and 7 more
Caption: The reporter sequence for each allele was tagged with ten unique 10 bp barcodes (**Supplemental Table 1**)

Genes (6): C12orf57 MKRN1 NR4A2 NSD2 SMC5 USP48
Column: media-4.xlsx-S4_1_LCL_Sequencing_Counts-SYMBOL; media-4.xlsx-S4_2_AEI_ATI_Results-SYMBOL
Caption: in multiple isoform sequence contexts, had no effect on ATI or AEI in LCLs (**Supplemental Table 4**)

Genes (920): A1CF AARS1 ABCB9 ABCG4 ABHD14A ABI3BP ACACB ACAD11 ACER3 ACSL1 ACTRT3 ACVR1 ACYP2 ADAM32 ADAMTS3 ADAMTSL1 ADAMTSL4 ADCY7 ADGRE3 ADGRG1 ADPGK ADRA2A ADTRP AGPAT3 AGRN AHSP AJAP1 AKAP10 ALDH3B2 ALDOC ALG12 ALMS1 ALPK3 AMDHD1 AMFR AMIGO2 ANKHD1 ANKRD11 ANKS1B ANO2 ANP32E ANXA2 ANXA6 AP3B1 APBA3 APEH APOC4 APTX AQP4 ARAP1 ARHGEF7 ARID1B ARL10 ARL14EP ARMC8 ARPC1B ARRB2 AS3MT ATM ATP1A1 ATP5F1A ATP6V1A ATP6V1C2 ATP8B1 ATXN2 ATXN7 ATXN7L3 AUTS2 AXDND1 BACH1 BAG6 BANF1 BAZ2B BBS2 BCL11A BDKRB2 BEST3 BFAR BHLHE22 BIRC2 BMP10 BMPR1A BNC2 BRD2 BRSK1 BRSK2 BTG3 BTNL8 BTNL9 C12orf57 C1QTNF1 C1orf146 C6 C6orf89 C8orf34 CACYBP CADPS CALD1 CALHM2 CALN1 CAMK2A CAMK2D CAMKK1 CANX CAPN12 CAPN7 CARMIL2 CASP4 CAST CBFA2T2 CCDC112 CCDC14 CCDC80 CCDC83 CCDC92 CCN6 CCNB2 CCNY CCR4 CD27 CDC42BPB CDH20 CDH5 CDIPT CDON CDS1 CENPE CEP112 CEP41 CEP57 CEP68 CERS4 CETN3 CFAP20DC CFAP69 CFL1 CHD1 CHMP2A CHPF CHRM2 CHRNA3 CHRNB3 CHRNB4 CHST11 CHST4 CHST5 CHSY3 CIB2 CIBAR1 CIMAP1D CIMIP6 CITED2 CKAP2 CLDN23 CLDN4 CLEC3B CLIP3 CLN3 CLRN2 CMIP CNOT4 CNR1 CNTN2 COA1 COBL COL10A1 COL12A1 COL13A1 COP1 COPZ1 CORO1A CPSF6 CREBRF CRHR2 CRISPLD2 CRYM CRYZ CRYZL1 CSDE1 CSNK1G2 CTNNA2 CTSB CTSF CUL3 CUL4A CXCR5 CXCR6 CXXC5 CYFIP2 CYP26A1 CYP26B1 CYTH1 CYYR1 DAXX DBP DCAKD DCLK2 DCLRE1C DDB1 DDB2 DDR1 DDX19B DECR1 DHX37 DHX58 DIAPH1 DLG2 DMRTA2 DMTF1 DNAAF5 DNAH14 DNAH9 DNAJB5 DNAJB6 DNAJB8 DNAJC28 DNAJC7 DNASE1 DOK4 DRC12 DSC2 DTNA DYNC1LI2 DYNC2H1 EBF2 ECHDC3 ECSIT ECT2 EDNRB EEA1 EEF2 EFHC1 EFHD2 EFNB2 EGFL7 EIF4A2 EIF4A3 EIF4G3 EIF5 ELAVL1 ELFN2 ELOA ELOVL6 EML1 ENDOV ENSA EOGT EPAS1 EPB41L2 EPHX2 EPOP ERCC1 ERI3 ERMP1 ERO1A ERVFRD-1 ESCO1 ESRRA ETV3 EVL EXTL2 FAM107A FAM3C FAM90A1 FASTKD5 FBN3 FBRS FBXL19 FBXO42 FBXO46 FBXO9 FCER2 FEM1B FEV FGF19 FGFR2 FGGY FIZ1 FLAD1 FUBP3 FZR1 G3BP2 GAB1 GABRA1 GABRA5 GABRB3 GATA6 GCH1 GCNT3 GET3 GFI1B GHRHR GHRL GJC1 GLB1L3 GLIS2 GLRB GLRX2 GM2A GMEB2 GNA13 GNG7 GPAT4 GPBP1 GPC1 GPR63 GPX3 GRIK4 GRINA GRWD1 GSDMD GSE1 GSTM4 GTF2A2 GTF2E1 GTF2F1 GULP1 HACD3 HADH HAPSTR1 HDAC11 HDAC4 HDAC9 HDGFL2 HECTD2 HGD HHAT HINFP HIVEP1 HOMER3 HOXB4 HOXC11 HPR HPS4 HRCT1 HRH2 HS3ST5 HSD17B13 HSD17B2 HSP90B1 HSPA5 HSPA8 HSPB8 HSPBP1 HTR4 HYAL2 ICA1L IFI27 IFI35 IGF1R IK IL12RB1 IL15 IL2RA IL33R IL7R IMPDH2 INIP INPP5E INTS11 IRF2BPL IRF6 IRX3 ISL1 ISLR2 ITGA5 ITGAL ITGB1 ITGB8 ITSN2 JPH4 KAT6A KCNAB2 KCNJ12 KCNJ15 KCNJ16 KCNN2 KDM5B KIAA0319L KIF6 KIRREL3 KITLG KLF13 KLF3 KLHL2 KLHL21 KLHL26 KLHL8 KLK10 KLRD1 KMT2E KNTC1 KPNA2 KPNA3 KRAS KRT8 KRTAP5-1 LAG3 LCP1 LEF1 LEKR1 LENG8 LEUTX LGALS3BP LGALS8 LHX3 LINGO1 LIPA LNX1 LNX2 LONP1 LONRF1 LPIN1 LRFN2 LRFN5 LRMDA LRRC2 LRRC38 LRRC4C LRRC8D LRRC8E LRRTM4 LRTOMT LSM6 LSM8 LSP1 LTB4R LTBP1 LTBP2 LZTFL1 LZTS2 MAD1L1 MAL2 MAN1A2 MAP1LC3B MAP2 MAP2K5 MAP3K11 MATK MATR3 MAZ MB MCCC1 MCM4 MCM9 MDGA1 MED7 MEF2C MEPCE MFAP5 MFSD6 MIB2 MIS18BP1 MKNK2 MKRN1 MLIP MLPH MLXIP MMP25 MNS1 MOB3C MOCS2 MPDZ MPP7 MRFAP1 MRM1 MRPL18 MRPL34 MRPL48 MRPS9 MSH2 MSH6 MTA3 MTCL1 MTFR1L MTRES1 MUC7 MYADM MYBPC1 MYG1 MYO3A MYO5C MYO9B MYOCOS MYZAP N4BP1 N4BP3 NAA40 NAALAD2 NADSYN1 NAP1L4 NAPEPLD NAPRT NAT1 NAV1 NBR1 NCAPD2 NDUFA7 NDUFA9 NECAP1 NEIL2 NFATC4 NFIB NFKB1 NFKBID NFS1 NIN NINJ2 NKD1 NOL4 NOS1 NPC1 NPM2 NPY1R NR2E3 NR4A2 NR5A2 NRBP1 NRG1 NRXN1 NRXN3 NSD2 NTN5 NUDT4 NUFIP1 NUP43 NUP93 NWD1 OOSP2 OR10H1 OR1L8 OR2B11 OR4D10 OR52A1 OR7C1 OSBPL5 OTULIN OXSR1 P2RY12 P2RY2 PALS1 PAXBP1 PBRM1 PCCA PCDH10 PCK1 PDE3B PDE4B PDE7A PDZRN3 PEX5L PHAX PHF5A PHLDA1 PIAS2 PIK3AP1 PJVK PLAGL1 PLCL2 PLEKHA3 PLEKHB2 PLEKHF2 PLEKHG3 PLEKHO1 PLK5 PLSCR3 PLXNA4 POC1B POGK POGLUT3 POLD3 POLE2 POLE4 POLI POLR3C POU2AF2 PPDPFL PPFIA4 PPM1D PPP1CB PPP1CC PPP1R12A PPP1R12B PPP1R15B PPP1R3D PPP1R9B PPP2R2B PRDM6 PRKAR2A PRKCD PRKCG PRLHR PRMT2 PRPF18 PRR11 PRR13 PRR33 PRR5 PSEN2 PSG11 PSMD2 PSME3IP1 PSMG4 PTPN3 PTPRE PTPRJ PTPRM PTTG1IP PYHIN1 QRICH1 RAB2A RAB30 RAB40C RAB5A RAB6B RAD21 RAI1 RANBP3L RAP2B RAPGEF2 RAPGEF5 RARA RASEF RASGEF1A RBBP8 RBFOX1 RBM17 RBM38 RBM47 RBMXL2 RCHY1 RDH10 RDH13 RDX RETREG2 RGS5 RHOA RHOB RIGI RIMKLB RIPOR3 RMDN2 RNASET2 RNF19A RNF34 RNF43 RNF6 RNPC3 ROBO3 RPL17 RPL18A RPL27A RPL37A RPN1 RPP14 RPS6 RPS6KA1 RPS6KA5 RPSA RSBN1L RSPH3 RSPO1 RUFY4 S1PR2 SAMD4B SAR1B SASH1 SATB1 SAXO1 SBNO2 SCAF11 SCAND1 SCAPER SCGB2B2 SCNN1A SCOC SCYL1 SDHAF3 SEC11A SEC24D SEMA4D SEPHS2 SERPINE2 SETD2 SGK1 SH3BP4 SIDT2 SIMC1 SIPA1L1 SIRT1 SLC10A2 SLC14A1 SLC16A14 SLC16A7 SLC19A2 SLC22A7 SLC25A17 SLC25A19 SLC25A29 SLC26A2 SLC26A7 SLC27A6 SLC29A2 SLC2A14 SLC31A2 SLC35A4 SLC35H1 SLC38A10 SLC38A2 SLC38A4 SLC39A12 SLC3A2 SLC41A3 SLC4A3 SLC6A1 SLC6A4 SLC8A1 SLC8B1 SLCO1A2 SLFN12L SLFN5 SLFNL1 SLITRK3 SMARCA4 SMC5 SMIM32 SMIM5 SNAP23 SNRNP40 SNRPN SNX33 SNX5 SOBP SOCS2 SOHLH2 SOWAHB SOX4 SP1 SPAAR SPATS2L SPECC1L SPMAP2 SPON2 SPRED1 SPRED2 SRA1 SRM SRP54 SRRM2 ST8SIA2 STATH STK11 STK25 STK36 STOML3 STRA6 STX4 STXBP6 SYMPK SYNE1 SYNPO SYT16 SYT5 SYTL2 TAF10 TAF1B TAF4B TAFA2 TAOK2 TAOK3 TAPBPL TAS2R8 TBC1D5 TBC1D7 TBCEL TCF20 TCF21 TCF4 TCFL5 TCN2 TENT4A TEX9 TFEB TFG TGIF1 TGIF2 THSD7B THYN1 TIGD2 TIPE3 TIRAP TJAP1 TLCD3A TLX1 TMED3 TMEM106B TMEM123 TMEM132D TMEM14C TMEM165 TMEM183A TMEM200C TMEM205 TMEM235 TMEM243 TMEM250 TMEM63C TMEM64 TMOD3 TMPO TOLLIP TOP1 TPD52L3 TPM4 TPP1 TRAP1 TRIM2 TRIM3 TRIM5 TRIM56 TRMO TRMT10B TRMU TRNT1 TRPS1 TRPV3 TSC22D2 TSPAN4 TSTD2 TUBA1B TXNDC16 TXNL1 TXNRD2 TYR UBE2C UBE2D2 UBE2I UBE2K UBE2L5 UBE2M UBE2Q2 UBE2S UBTF UGDH UNC79 USH2A USP2 USP25 USP36 USP48 UTP18 UTS2B VAMP1 VANGL1 VCPKMT VDAC2 VEZF1 VGLL4 VIPR2 VPS36 VSX2 VTN VWC2 VWCE WDR1 WDR20 WDR45B WDR46 WDR55 WDR59 WDR74 WIPI2 WRAP53 XKR7 YPEL4 ZBED4 ZBTB20 ZBTB4 ZBTB7C ZDHHC21 ZFAND4 ZFP36 ZFP36L1 ZFPM2 ZFYVE9 ZMYND11 ZMYND8 ZNF146 ZNF177 ZNF200 ZNF248 ZNF26 ZNF267 ZNF311 ZNF32 ZNF366 ZNF432 ZNF433 ZNF438 ZNF503 ZNF514 ZNF529 ZNF559 ZNF570 ZNF571 ZNF585A ZNF644 ZNF672 ZNF677 ZNF687 ZNF706 ZNF724 ZNF747 ZNF800 ZNF821 ZNF841 ZP2 ZRANB3 ZSCAN23 ZSCAN30
Column: media-3.xlsx-S5_2_CreON_Monosome-Total_RNA-SYMBOL; media-3.xlsx-S5_3_CreOn_Monosome-Polysome-SYMBOL
Caption: statistically significant differences in the effect of the variant across contexts (Fig. S18, see **Supplemental Table 5**)

Genes (918): A1CF AARS1 ABCB9 ABCG4 ABHD14A ABI3BP ACACB ACAD11 ACER3 ACSL1 ACTRT3 ACVR1 ACYP2 ADAM32 ADAMTS3 ADAMTSL1 ADAMTSL4 ADCY7 ADGRE3 ADGRG1 ADPGK ADRA2A ADTRP AGPAT3 AGRN AHSP AJAP1 AKAP10 ALDH3B2 ALDOC ALG12 ALMS1 ALPK3 AMDHD1 AMFR AMIGO2 ANKHD1 ANKRD11 ANKS1B ANO2 ANP32E ANXA2 ANXA6 AP3B1 APBA3 APEH APOC4 APTX AQP4 ARAP1 ARHGEF7 ARID1B ARL10 ARL14EP ARMC8 ARPC1B ARRB2 AS3MT ATM ATP1A1 ATP5F1A ATP6V1A ATP6V1C2 ATP8B1 ATXN2 ATXN7 ATXN7L3 AUTS2 AXDND1 BACH1 BAG6 BANF1 BAZ2B BBS2 BCL11A BDKRB2 BEST3 BFAR BHLHE22 BIRC2 BMP10 BMPR1A BNC2 BRD2 BRSK1 BRSK2 BTG3 BTNL8 BTNL9 C12orf57 C1QTNF1 C1orf146 C6 C6orf89 C8orf34 CACYBP CADPS CALD1 CALHM2 CALN1 CAMK2A CAMK2D CAMKK1 CANX CAPN12 CAPN7 CARMIL2 CASP4 CAST CBFA2T2 CCDC112 CCDC14 CCDC80 CCDC83 CCDC92 CCN6 CCNB2 CCNY CCR4 CD27 CDC42BPB CDH20 CDH5 CDIPT CDON CDS1 CENPE CEP112 CEP41 CEP57 CEP68 CERS4 CETN3 CFAP20DC CFAP69 CFL1 CHD1 CHMP2A CHPF CHRM2 CHRNA3 CHRNB3 CHRNB4 CHST11 CHST4 CHST5 CHSY3 CIB2 CIBAR1 CIMAP1D CIMIP6 CITED2 CKAP2 CLDN23 CLDN4 CLEC3B CLIP3 CLN3 CLRN2 CMIP CNOT4 CNR1 CNTN2 COA1 COBL COL10A1 COL12A1 COL13A1 COP1 COPZ1 CORO1A CPSF6 CREBRF CRHR2 CRISPLD2 CRYM CRYZ CRYZL1 CSDE1 CSNK1G2 CTNNA2 CTSB CTSF CUL3 CUL4A CXCR5 CXCR6 CXXC5 CYFIP2 CYP26A1 CYP26B1 CYTH1 CYYR1 DAXX DBP DCAKD DCLK2 DCLRE1C DDB1 DDB2 DDR1 DDX19B DECR1 DHX37 DHX58 DIAPH1 DLG2 DMRTA2 DMTF1 DNAAF5 DNAH14 DNAH9 DNAJB5 DNAJB6 DNAJB8 DNAJC28 DNAJC7 DNASE1 DOK4 DRC12 DSC2 DTNA DYNC1LI2 DYNC2H1 EBF2 ECHDC3 ECSIT ECT2 EDNRB EEA1 EEF2 EFHC1 EFHD2 EFNB2 EGFL7 EIF4A2 EIF4A3 EIF4G3 EIF5 ELAVL1 ELFN2 ELOA ELOVL6 EML1 ENDOV ENSA EOGT EPAS1 EPB41L2 EPHX2 EPOP ERCC1 ERI3 ERMP1 ERO1A ERVFRD-1 ESCO1 ESRRA ETV3 EVL EXTL2 FAM107A FAM3C FAM90A1 FASTKD5 FBN3 FBRS FBXL19 FBXO42 FBXO46 FBXO9 FCER2 FEM1B FEV FGF19 FGFR2 FGGY FIZ1 FLAD1 FUBP3 FZR1 G3BP2 GAB1 GABRA1 GABRA5 GABRB3 GATA6 GCH1 GCNT3 GET3 GFI1B GHRHR GHRL GJC1 GLIS2 GLRB GLRX2 GM2A GMEB2 GNA13 GNG7 GPAT4 GPBP1 GPC1 GPR63 GPX3 GRIK4 GRINA GRWD1 GSDMD GSE1 GSTM4 GTF2A2 GTF2E1 GTF2F1 GULP1 HACD3 HADH HAPSTR1 HDAC11 HDAC4 HDAC9 HDGFL2 HECTD2 HGD HHAT HINFP HIVEP1 HOMER3 HOXB4 HOXC11 HPR HPS4 HRCT1 HRH2 HS3ST5 HSD17B13 HSD17B2 HSP90B1 HSPA5 HSPA8 HSPB8 HSPBP1 HTR4 HYAL2 ICA1L IFI27 IFI35 IGF1R IK IL12RB1 IL15 IL2RA IL33R IL7R IMPDH2 INIP INPP5E INTS11 IRF2BPL IRF6 IRX3 ISL1 ISLR2 ITGA5 ITGAL ITGB1 ITGB8 ITSN2 JPH4 KAT6A KCNAB2 KCNJ12 KCNJ15 KCNJ16 KCNN2 KDM5B KIAA0319L KIF6 KIRREL3 KITLG KLF13 KLF3 KLHL2 KLHL21 KLHL26 KLHL8 KLK10 KLRD1 KMT2E KNTC1 KPNA2 KPNA3 KRAS KRT8 KRTAP5-1 LAG3 LCP1 LEF1 LEKR1 LENG8 LEUTX LGALS3BP LGALS8 LHX3 LINGO1 LIPA LNX1 LNX2 LONP1 LONRF1 LPIN1 LRFN2 LRFN5 LRMDA LRRC2 LRRC38 LRRC4C LRRC8D LRRC8E LRRTM4 LRTOMT LSM6 LSM8 LSP1 LTB4R LTBP1 LTBP2 LZTFL1 LZTS2 MAD1L1 MAL2 MAN1A2 MAP1LC3B MAP2 MAP2K5 MAP3K11 MATK MATR3 MAZ MB MCCC1 MCM4 MCM9 MDGA1 MED7 MEF2C MEPCE MFAP5 MFSD6 MIB2 MIS18BP1 MKNK2 MKRN1 MLIP MLPH MLXIP MMP25 MNS1 MOB3C MOCS2 MPDZ MPP7 MRFAP1 MRM1 MRPL18 MRPL34 MRPL48 MRPS9 MSH2 MSH6 MTA3 MTCL1 MTFR1L MTRES1 MUC7 MYADM MYBPC1 MYG1 MYO3A MYO5C MYO9B MYOCOS MYZAP N4BP1 N4BP3 NAA40 NAALAD2 NADSYN1 NAP1L4 NAPEPLD NAPRT NAT1 NAV1 NBR1 NCAPD2 NDUFA7 NDUFA9 NECAP1 NEIL2 NFATC4 NFIB NFKB1 NFKBID NFS1 NIN NINJ2 NKD1 NOL4 NOS1 NPC1 NPM2 NPY1R NR2E3 NR4A2 NR5A2 NRBP1 NRG1 NRXN1 NRXN3 NSD2 NTN5 NUDT4 NUFIP1 NUP43 NUP93 NWD1 OOSP2 OR10H1 OR1L8 OR2B11 OR4D10 OR52A1 OR7C1 OSBPL5 OTULIN OXSR1 P2RY12 P2RY2 PALS1 PAXBP1 PBRM1 PCCA PCDH10 PCK1 PDE3B PDE4B PDE7A PDZRN3 PEX5L PHAX PHF5A PHLDA1 PIAS2 PIK3AP1 PJVK PLCL2 PLEKHA3 PLEKHB2 PLEKHF2 PLEKHG3 PLEKHO1 PLK5 PLSCR3 PLXNA4 POC1B POGK POGLUT3 POLD3 POLE2 POLE4 POLI POLR3C POU2AF2 PPDPFL PPFIA4 PPM1D PPP1CB PPP1CC PPP1R12A PPP1R12B PPP1R15B PPP1R3D PPP1R9B PPP2R2B PRDM6 PRKAR2A PRKCD PRKCG PRLHR PRMT2 PRPF18 PRR11 PRR13 PRR33 PRR5 PSEN2 PSG11 PSMD2 PSME3IP1 PSMG4 PTPN3 PTPRE PTPRJ PTPRM PTTG1IP PYHIN1 QRICH1 RAB2A RAB30 RAB40C RAB5A RAB6B RAD21 RAI1 RANBP3L RAP2B RAPGEF2 RAPGEF5 RARA RASEF RASGEF1A RBBP8 RBFOX1 RBM17 RBM38 RBM47 RBMXL2 RCHY1 RDH10 RDH13 RDX RETREG2 RGS5 RHOA RHOB RIGI RIMKLB RIPOR3 RMDN2 RNASET2 RNF19A RNF34 RNF43 RNF6 RNPC3 ROBO3 RPL17 RPL18A RPL27A RPL37A RPN1 RPP14 RPS6 RPS6KA1 RPS6KA5 RPSA RSBN1L RSPH3 RSPO1 RUFY4 S1PR2 SAMD4B SAR1B SASH1 SATB1 SAXO1 SBNO2 SCAF11 SCAND1 SCAPER SCGB2B2 SCNN1A SCOC SCYL1 SDHAF3 SEC11A SEC24D SEMA4D SEPHS2 SERPINE2 SETD2 SGK1 SH3BP4 SIDT2 SIMC1 SIPA1L1 SIRT1 SLC10A2 SLC14A1 SLC16A14 SLC16A7 SLC19A2 SLC22A7 SLC25A17 SLC25A19 SLC25A29 SLC26A2 SLC26A7 SLC27A6 SLC29A2 SLC2A14 SLC31A2 SLC35A4 SLC35H1 SLC38A10 SLC38A2 SLC38A4 SLC39A12 SLC3A2 SLC41A3 SLC4A3 SLC6A1 SLC6A4 SLC8A1 SLC8B1 SLCO1A2 SLFN12L SLFN5 SLFNL1 SLITRK3 SMARCA4 SMC5 SMIM32 SMIM5 SNAP23 SNRNP40 SNRPN SNX33 SNX5 SOBP SOCS2 SOHLH2 SOWAHB SOX4 SP1 SPAAR SPATS2L SPECC1L SPMAP2 SPON2 SPRED1 SPRED2 SRA1 SRM SRP54 SRRM2 ST8SIA2 STATH STK11 STK25 STK36 STOML3 STRA6 STX4 STXBP6 SYMPK SYNE1 SYNPO SYT16 SYT5 SYTL2 TAF10 TAF1B TAF4B TAFA2 TAOK2 TAOK3 TAPBPL TAS2R8 TBC1D5 TBC1D7 TBCEL TCF20 TCF21 TCF4 TCFL5 TCN2 TENT4A TEX9 TFEB TFG TGIF1 TGIF2 THSD7B THYN1 TIGD2 TIPE3 TIRAP TJAP1 TLCD3A TLX1 TMED3 TMEM106B TMEM123 TMEM132D TMEM14C TMEM165 TMEM183A TMEM200C TMEM205 TMEM235 TMEM243 TMEM250 TMEM63C TMEM64 TMOD3 TMPO TOLLIP TOP1 TPD52L3 TPM4 TPP1 TRAP1 TRIM2 TRIM3 TRIM5 TRIM56 TRMO TRMT10B TRMU TRNT1 TRPS1 TRPV3 TSC22D2 TSPAN4 TSTD2 TUBA1B TXNDC16 TXNL1 TXNRD2 TYR UBE2C UBE2D2 UBE2I UBE2K UBE2L5 UBE2M UBE2Q2 UBE2S UBTF UGDH UNC79 USH2A USP2 USP25 USP36 USP48 UTP18 UTS2B VAMP1 VANGL1 VCPKMT VDAC2 VEZF1 VGLL4 VIPR2 VPS36 VSX2 VTN VWC2 VWCE WDR1 WDR20 WDR45B WDR46 WDR55 WDR59 WDR74 WIPI2 WRAP53 XKR7 YPEL4 ZBED4 ZBTB20 ZBTB4 ZBTB7C ZDHHC21 ZFAND4 ZFP36 ZFP36L1 ZFPM2 ZFYVE9 ZMYND11 ZMYND8 ZNF146 ZNF177 ZNF200 ZNF248 ZNF26 ZNF267 ZNF311 ZNF32 ZNF366 ZNF432 ZNF433 ZNF438 ZNF503 ZNF514 ZNF529 ZNF559 ZNF570 ZNF571 ZNF585A ZNF644 ZNF672 ZNF677 ZNF687 ZNF706 ZNF724 ZNF747 ZNF800 ZNF821 ZNF841 ZP2 ZRANB3 ZSCAN23 ZSCAN30
Column: media-3.xlsx-S5_5_CreOFF_Total_RNA-DNA-SYMBOL; media-3.xlsx-S5_6_CreOFF_Polysome-Total_RNA-SYMBOL
Caption: statistically significant differences in the effect of the variant across contexts (Fig. S18, see **Supplemental Table 5**)

Paper: PMC10635273 (part 2 of 2)
